Paper: PMC4221177
Gene lists read by software from the paper's tables and supplementary files (Rummagene). Names were converted to human gene symbols, whatever the organism studied; row order is not kept.

Column: jvms-76-1407.nxml--Primer_set
Caption: described previously [12, 16]. Sequences of primer pairs used for qPCR are shown in **Table 2**  Sequences of oligonucleotide primers used for quantitative real-time PCRIFN-γReverseTNF-αIL-4IL-17IL-10IL-1βIL-6IL-8/CXCL8IL-12p35IL-12p40IL-23p19GAPDHSDHAHMBS
Genes (8): GAPDH HMBS IL10 IL17A IL23A IL4 IL6 SDHA
